Paper: PMC12334744
Source: Rummagene, which extracts columns of genes from supplementary tables. Genes are given as human symbols even where the study used another organism, and not in the table's order.

Column: 41419_2025_7900_MOESM1_ESM.pdf-4-Unnamed_2
Genes (33): PTPRR, MITF, SLC1A1, SLAMF7, TPP1, PPT1, SECTM1, PGM5, PTPRB, MSH5, PRMT6, RRAD, SERPINE1, TRPM6, SERPINB7, MGMT, TMEM40, PRMT9, SLC6A3, TM4SF1, MCOLN1, TMEM255B, VAMP7, PRMT8, MRE11, TMEM205, TMEM116, OPN3, TMEM107, PRMT3, TFEB, PRMT1, TMEM240

Column: 41419_2025_7900_MOESM1_ESM.pdf-14-Target_Gene_Name
Genes (67): OASL, MGMT, JAKMIP1, F2RL1, FLCN, DHFR2, AGO2, GON7, BCLAF1, CLTRN, PCDHGA9, ARC, MSH5, H1-0, ERCC8, CUBN, CCNA1, DDB2, IFIT2, RAB26, EGFR, DMGDH, HYAL3, H2AJ, IFIT1, NR4A3, OOEP, APLF, KLRC2, GRB7, GALNS, CACNG4, INSIG1, IFFO1, MRM1, ISG15, NR0B1, GEN1, PRIMPOL, MIF4GD, PCID2, KCTD12, DYRK1B, GRIK5, RAB15, BRAF, NEU1, NPR2, H2BC15, MCMDC2, NAGLU, PIWIL4, ERCC6, MRE11, HSPB1, ITGB2, PLBD2, ASCC1, FASN, KRT18, DUS4L, CELF5, CHMP3, CHLSN, FAM120C, PRRT2, HLA-A

Column: 41419_2025_7900_MOESM1_ESM.pdf-15-RAD54B
Genes (20): TRAK1, REXO5, SEPSECS, ZCWPW1, STX4, ZRANB3, UNC13A, RBM44, SRBD1, ZC3H6, SYNJ2, SORL1, TP53, UFL1, SLX1B, SDC2, SLPI, TAF9, TST, TRMT10A
